Gene lists read by software from the paper's tables and supplementary files (Rummagene). Names were converted to human gene symbols, whatever the organism studied; row order is not kept.

Genes (1462): TMEM223 LCMT2 PELP1 PDK3 NEK1 THG1L PGAP3 PIK3CG SIAH2 LY6G6C CDH22 WIPF1 ACOT9 PPP3CC DRC3 MFGE8 PTCD2 ZNF200 CA12 LILRB1 IFI16 SFTPC HDGFL3 FN1 LHCGR CCNB1IP1 GCDH COQ9 SEL1L3 PAN2 SPATS2 SLC22A4 EIF2AK2 NPIPA2 GAB2 EGFR ECE1 DUSP4 PAIP2B MSH5 TRPM3 APTX NOL9 PGLYRP1 AGO3 CASP5 UPP1 RALA NUP43 MYO7B NGDN SLC38A1 MOB1A PITRM1 RNF24 CA4 TNFAIP3 ETV6 ACAT2 C11orf24 DDX27 TMEM120B TIMM22 ENTPD3 CREB5 SCMH1 SMG6 POMT1 NDUFB8 PPAN DDO REPS1 DLG1 GTPBP4 TCTN3 DKK2 ERO1A GSTA4 SENP3 ENO2 JMJD7 ARIH2 MEGF6 FLOT1 KPNA4 SIVA1 TBCD FAM90A1 CCRL2 CACNA1E MIPEP PCCB SLC8A1 FANCE PLAGL2 USP48 RBP1 PACSIN3 SYPL1 NCR1 SNRPC RASSF7 RSAD1 FOS LPCAT3 SPPL2B SMARCA4 RMND1 TRAF1 GALR2 MTERF4 SKIC8 FLOT2 PODXL2 ST3GAL2 GPR137 CHSY1 ADK MAP3K20 CDC14A FBXL2 POGLUT1 MYO9B CORT OR1D5 TSPYL2 VPS9D1 PLAGL1 DDX56 ZNF573 SNU13 RAB20 CAPN10 UBE2D3 NFX1 TRMT1 PLSCR1 CTBS VILL NAB2 ZNF500 DECR1 NMI EIF2B5 CPQ RFX2 NUCB1 RING1 SAMSN1 OSTF1 CAMSAP1 RHCE CLEC4E ZC3H12A AMIGO2 ARHGEF40 SERPINA1 CDC14B DDR1 BID ASB6 TLR1 MXD1 FLT3LG GATD3 GOLGA4 UBE2D1 LMF1 CD200 REX1BD ATP10B PPFIBP1 NME8 LAT LIME1 MS4A4A HPS4 RIPK2 CSE1L NCR3 ACTR5 AGTPBP1 MAGED4 RPS28 APMAP RAP1GDS1 VPS72 LIN7A COX4I1 THRA MEST LRRC2 TRIM44 IL1RN CAB39 HSD17B8 TIAM2 IFIH1 HMCES PNOC GK3 WDR76 SLC24A1 NUP88 SPON1 ZKSCAN3 RREB1 PLEK TUBG2 MMP19 INPP4A TRIM29 NDUFS7 MRNIP PLLP PCBP4 CBLC KIAA1614 NUP188 SNAPC3 KCNN4 SMN1 ZNF506 CASP2 AQR SNX1 GK WDR74 FPR2 EDNRB HP PLIN3 GEMIN4 CDK5RAP2 SNRPA1 DUSP3 NT5DC3 YJU2B GRTP1 GRM7 PIEZO1 CPSF4 CALM1 POLRMT ZC3H14 C8G STAT3 ATM NKX2-1 SMOX MCM3AP FASTK NDRG2 IFT27 ATXN3 TM7SF2 BPGM ZNF749 MAF PRKAR1A DCT TCTN1 ZNF580 TRMT112 BCL2L11 GAL3ST4 HAUS4 ZMIZ2 LDAH PAM16 AFF1 JHY BRD9 CACNA1A LETM1 SKAP2 CEMIP2 BCL7A CYTH4 SUN1 IQSEC1 KRT7 HACL2 CYP2C8 H2AC4 RECK IL1R2 COG2 OPLAH EOLA1 AKAP1 RANBP1 WSB1 CD1B HTR7 VPREB1 H2BC5 GM2A CD3G WDR62 ZNF440 E2F2 CKLF MRTO4 UIMC1 INHBB SSBP2 DCAF1 SHQ1 SCAI TRIP6 NCF4 FKBP1A ENSA DMPK TNFAIP6 ST3GAL6 GPR87 CMC4 RNASEL ERCC3 NUMB IL18R1 TRAPPC2L ABI2 ENTR1 NPR2 BLTP1 GPSM2 DGCR8 GNB2 F2 FBXO38 GRSF1 PEBP1 MYO9A SOX18 NEU2 YIPF1 CEACAM1 TOE1 PHLDA1 SGSM3 AGBL2 TTC3 SLC11A1 BMP8B MROH7 TTC39A EXOSC2 SLC9A3 SFSWAP FKBP10 CCNL2 PPIP5K1 GYG1 STOM SRP72 KLRG1 GRIK5 BTNL8 EDEM2 WAC ATF6 KIAA0040 SPI1 RAB21 UXT JAK3 ADGRG3 VPS52 PPOX UCKL1 MSR1 NRDE2 CD55 SEMA5A RGS10 IRF2 ATP2C2 HEMK1 DNAJC3 RBMS1 ATRAID PLXDC1 ZNF862 TCF3 RIC8B UBE2B STK4 GSTM4 PLXNC1 MASP2 ACSL4 LBX1 CHRNA4 TFE3 CCR1 AK5 RALB MCL1 BBS9 NID1 SEMA3B SIRT5 SERHL2 FFAR3 ABCA1 NSUN6 BCS1L TSFM IGF2 UMPS CAP2 APOBEC3C AGFG2 PLCE1 BAZ1A RAB8B PEX3 KCNS3 UFSP2 APBB1 UBAP1 PAGR1 ANO2 SHMT2 MBL2 CACNB2 PHF21A XPO4 PTGIR NDUFA13 ZNF711 ANXA3 SERTAD2 PCYT1A RASGRP2 NDUFS5 PHB1 HOXB8 U2AF2 TRIM25 RABGAP1 PHC2 BRCA2 CIZ1 SORL1 SLC37A4 TLE2 KDELR3 EPHA2 DGKD UBE3A TGIF2 MTF1 KCNJ15 LIG1 STK25 BMP8A FUS ICAM1 ATPAF2 SRSF5 SIRT3 FAM149A LYN SMCHD1 PTH1R ME2 SOX4 ST8SIA1 POU6F1 MBOAT2 PPP3R1 SUGP2 WDFY3 MYO10 CXCR2 BLTP3B REXO4 PCYOX1L RBFA SBNO2 H2BC21 KLK2 LPIN1 SPCS3 CLCF1 SNED1 HFE TIAM1 SOX1 MFAP2 TGM2 EOLA2 AFG3L2 PTPRJ PTDSS2 LDOC1 DISC1 MRPL46 MAN1B1 ZNF550 LZTS3 SYN2 IRAK3 FOSL2 ANGPTL2 LIMD1 IGFBP7 H2AC18 GCA NMB DVL2 NTNG1 TOR1AIP1 PELO PSMA7 NDUFS6 TACR1 TREML2 KIF5B SLC8A2 CDS2 KCNQ2 LAT2 ZBTB18 RAB27A ITPR3 RHOG SHOX2 PZP GFER ELAC2 B4GALT7 IFITM1 ATAT1 AP1M2 ZNF419 AQP2 HNF4A NAMPT PML CCL24 TNIK A2M PTEN MNAT1 ITFG2 ACOX1 KLHL22 NFATC2IP AP1G2 AMT MTA1 HDHD5 MED6 PYCR1 TNPO2 NAP1L4 RBM4 LMNB1 ADAM10 BCAT2 TMC6 DNPEP FAR2 HCK IL1RAP IL13RA1 N4BP2L2 NUP210 ZBTB40 MAP2K5 PDE4B SLC29A2 HELLS LILRA6 DEGS1 SULT1B1 TSPAN31 ACSL3 LRRC47 OLFML2A NKX3-1 FEM1C BPHL EPHA1 TNK1 MAEA HABP4 ELF4 NFIL3 PGK1 FAM53C CHMP7 ITGAM ECHDC3 CPD DELE1 HNRNPH2 CAMKK2 SLC22A11 EHBP1L1 PPP1R15A PHC1 AKAP11 NKTR AGFG1 KAZN PPP6C ECI2 RERE GARRE1 NTN3 CSTF2 SIPA1L1 SMAD3 VWA8 SEMA4A MTSS1 EIF1B ARHGEF9 FYB1 CD53 RIT1 TLR8 AP4M1 RPL5 TRMU ZNF195 ZNF629 PHF1 KNOP1 RUSF1 MAP1LC3B PGGT1B FBXL5 RNASE4 OLFM1 LSM4 PSEN1 SRPK1 UTP14A KCNJ2 CDKN2D CTRB1 MCM7 SH2D3A ENAH VAMP3 IL6ST SRSF7 ECM1 NANOG ADAM28 MAGED2 PBX3 MAP4K1 HBP1 ANGPTL8 SLC2A5 MR1 PHKB RNF10 MGAM GRINA PDLIM5 RMND5B HOXA1 RBCK1 H3C7 DPT SAR1A BANF1 PLA1A GCNT4 CAPN3 PDGFRB TLR6 ACVR2A ACSL1 NUP160 MEGF9 TYW1 LUC7L3 LOXL1 CASKIN2 GTPBP1 RABL2A SLC5A2 CD22 BACH1 SSBP1 UTP25 CNPY2 DNAH3 MUS81 CSNK1D NDUFV1 COL6A1 ADGRL1 ALOX5 ZFX PLOD2 HSDL2 SOBP LDLRAP1 ANGEL1 ICAM2 PXN MKNK1 PPP1R3D ARHGEF7 SPIDR SLC17A9 KDM8 OSGEPL1 IL10RB CASP4 BASP1 HTATSF1 RELB GNAQ LCN1 ZNF544 GLUL RARA ZNF212 DENND5B ARID3A RRN3 MID2 KCNG1 ALPL UBFD1 GPN1 TTC31 YIPF4 MMADHC NDUFA7 ALB SOS2 APOE SRSF1 CSF2RB LILRA5 GON4L GALNT3 APOL6 CEBPB PRMT5 NMT2 APBB2 BUB1 YLPM1 ZSCAN9 LSG1 SPATA2L RUNX1T1 SEMA3D FAM149B1 N4BP1 MPHOSPH9 PIDD1 CLN8 ATP5MC2 TRAF3IP3 CLUH CIITA TMEM140 CEBPD WDR26 RRP12 GNG5 SSX2IP DIDO1 SAP30 NUP54 ZFP36 H2BC9 PRPF3 MAFF MX2 TBX2 CCN2 ASXL1 HILPDA HIPK3 GNS LSS MZF1 USP5 FADS1 GBA1 GRWD1 CYREN RPL37A B4GALT5 KAT2A ASAH1 PON2 SEL1L MERTK RBM19 NFE2L2 SP100 EIF2S2 SNAPC4 AAK1 CEP162 F5 DDX18 KCNA3 THUMPD2 PPIH PHTF1 SRSF6 LRRC1 FAM153A CLCC1 FANCA TRIM3 MED1 KLHL2 SLC25A20 TECPR2 PIGZ NIPBL TDP2 ITPR1 APOL1 CCDC69 PYGL NGB BTD MS4A1 MID1 FABP3 DHRS12 MAPK8IP3 PCNX2 UBXN2B VCPIP1 VPS45 CRIP1 GAS7 MCTP2 CYTH1 TNFRSF10C VWA5A ALMS1 FCER1G AK2 ANKZF1 PDCD1LG2 ZNF335 MYLIP VNN2 DNAJC8 MYH3 FNBP4 HDHD3 RPS6KA3 NELFB ADM PFKFB3 NAB1 ZNF267 PKM CPA4 CBS TGFA FHL1 SPTBN1 TGFBR1 LBP SH3GLB1 RTN2 FZD5 WDR59 MGP MPP1 JRK CDK17 ETS2 ARHGAP26 SERPINC1 MRPS18B DNAH17 NUDCD3 CATSPERZ RHOQ MUC8 CLP1 TNFRSF1A LYRM2 ACTA2 ENGASE FAAH NCAM1 RABEP2 RANGRF VAV3 AVL9 OBSL1 ITPA DBP DRC9 SUZ12 CENPT DYRK1A ZNF395 AEN MANSC1 RRP8 LZTR1 HSPB8 UPF3A MEF2C GABRR2 PARP8 F8 STAU1 POMGNT1 ID3 SARS2 FAM216A AKR1B1 GALT TRIM45 USP7 MTRF1 KRT16 SNX7 BCL3 GPR107 ELL2 MRPL9 PPRC1 CDC16 CD84 INTS6 COX6A2 QTRT1 TLE4 SBF1 POLG2 ZNF3 ASAP1 PIK3R5 FBXO41 GGA2 ESD GSTM1 NADK DNAJB12 IGSF3 BCL6 ARHGEF15 SERPINB1 NPTX2 TMEM43 SOCS3 FAAP100 TMEM185B SLC7A6 CATSPER2 GYPA IGF2BP3 ZBTB20 PCDH12 RAB5A CTSC MCCC1 CCDC22 ZNF589 GALNT14 RP2 RHOT2 ATP2B4 SERINC3 DNAAF11 C19orf53 POLR2G FCAR TRIM2 MAGEF1 GATM XPA MAN2C1 PIK3C3 IFNAR1 CPAP IRF4 CACNA1I PPP6R2 DNPH1 L3MBTL1 PPFIBP2 LAMP2 SLC26A1 GALC RNMT CXCL1 ZNF337 NFE2 SLC2A3 LAMTOR5 STX3 ATP11A FMO1 EPS8L2 INPP5B H4C1 PTPN11 KANK2 HNRNPA1 TNFSF11 TEX264 ALDH7A1 ELAC1 STK17A DSC2 SPTAN1 AADAC ARID5A MAN1A2 NUP85 GCNT2 SLC25A44 DPYD FAM76A CD177 CLEC11A NRP1 GTF2H1 PRPS1 METTL3 AZIN1 PRSS8 CD59 CAND2 RAD23B RPS6KA2 EPB41L2 GMPR2 GAPVD1 TBP IQCE DDX24 AREL1 LUC7L CFLAR TEAD1 KRI1 THOC5 ARHGAP22 GSTM3 SCARF1 QKI BNIP1 VIPR1 ABCB7 TGFBRAP1 BCL11A ACSBG2 MAU2 WIPF2 CHD1L ITGA1 ACTN1 P2RX5 ATP6V0A2 SQSTM1 DNAI2 AGAP2 SLC52A1 HEXA MYOT KRT2 SNX3 ASPH ALDOB QRSL1 PACS2 STAT5B PHTF2 EI24 EXOC7 GRK5 IDUA RRP7A IVD RACK1 GBP2 ILKAP GCFC2 ELOVL5 GLRX3 CREB1 MASP1 PIGL GRB10 CYP2D6 IDS ARMC9 XYLT2 HCAR3 MAK MYH6 CFAP410 MON1B GIT2 MRPL20 CLIP1 ECHDC2 EID1 TFAM SRP54 BCL2A1 CARMIL1 LRP10 DYSF NSMCE4A MAPK14 SEMA3E GML TTF1 EXT1 HIP1R SMG7 CD164 SEMA4C GNRH2 EXOSC7 CHRD EGLN1 GSS EHD1 MPG C2CD2L SPG7 OCRL TEX2 PMPCA CCNJL HOXA11 OSGIN2 OTUD3 DOCK5 MICAL3 TMEM63A PEX10 QPCT FKBP14 DEDD CBX7 CD1C RBPMS ATP7B ATP5MC1 FASTKD4 EXOSC8 NSMF HNRNPA3 HPSE DESI1 FAABTP FUT7 CD300A SMYD2 RIGI EPS8L1 PLAUR SCAF4 DHX57 EIF3M NOL6 ZNF614 IPO9 DNAJC13 STX11 CYRIB SLC25A37 MECR SECISBP2 LRRN3 PSIP1 FOXN3 CA11 IVNS1ABP NPIPB3 CST7 ZMYM3 B3GAT3 HECTD4 ANKRD36 PCNX1 COIL RDH16 GPD1 NXPH4 GOLGA8A VAPB STK17B H1-3 GIMAP1-GIMAP5 TIMP2 GFRA3 CEACAM3 NDUFA10 SPINK2 LGALS8 SSR1 SEZ6L KRT18 VPS16 PPM1A SWAP70 CYP2E1 CR1 SLCO3A1 ZNF587 RARS1 RER1 SYNE3 PFKFB4 CPT1A SF3B5 TLE3 PATZ1 ZNF41 COL7A1 ASB1 H2AC7 KCTD7 GADD45B CCR10 TULP3 SH2B1 ARHGEF11 EPHB6 DOK3 CD58 AARSD1 KPNA1 SLC2A4RG GSN POLR2H LIN7B WDR1 MAP3K9 CBFA2T2 ILF3 BMERB1 ITGB4 NDUFB7 MYBPC3 RAD51B SAT1 ACACB DFFB WDR77 NUMA1 TLR3 ALPP ST3GAL4 RIPK4 DENND5A TM9SF1 TCF25 CAMK2B TLR4 MPHOSPH10 GSTM2 TNFSF10 E4F1 PRORP PIM1 MLXIPL AQP9 NAT9 RECQL5 TAF1C SNRNP70 CFDP1 CETP TIMP3 DDX52 PARL MLLT10 HLCS ENC1 EIF2B3 FPR1 PFAS ADAM8 ESYT1 CANT1 DUSP1 H3C1 SH3BP4 CACNB4 DCAF15 CAPRIN2 TUBGCP2 EIF2B4 KHDRBS2 ADSL MCFD2 DVL1 NAA40 AHNAK ZNF287 CTBP2 ZNF133 PLCG1 MST1 S100A11 CHD3 SIGMAR1 MVP HIC2 DRAM1 MAPK1 ETV1 NONO DOCK10 WDR3 C1RL G0S2 GPLD1 P4HTM SLC19A1 APRT TTN LXN PICALM SEC24D TRIM5 LYRM9 NSG2 SCAF11 DACH1 SRPX RNF13 CRTC1 ENTPD6 KLHDC3 RAD52 TRIM33 MLYCD ACTR2 NARF PRKD3 BMX USB1 CD180 HAUS5 CLCN6 MARCKS EP400 IL11RA TLR5 DDHD2 MOSPD2 NIT2 RCVRN ZFP36L1 SELPLG RBPJ PINK1 NCKIPSD ARL6IP4 NQO2 PFKFB2 NUP98 NRBF2 ZNF706 SLA NT5C2 POLR3K IL21R METTL17 MSL3 AK1 FHIP2B KIF3A ENTPD1 TELO2 DTX4 PWP1 CLCA4 NIBAN1 AREG CDK20 MCF2L SLC2A14 COQ4 COL10A1 KMT2A HDAC6 MKLN1 VDR COL4A3 ARMCX4 SRRT TTC9 CDH6 CCL18 SUSD6 NOP16 MKRN2 HS6ST1 GABBR1 ATG3 NBN CILP NPL ELP6 ALDH3A2 MAN1A1 COMP PEX14 GNG10 CD44 FAS IL1B SERPINH1 EIF3D ATXN1 GNAI3 ABHD2 SERPING1 JPT1 STK3 TBC1D8 AIM2 RAB1A LCT RIOK3 RAB4A SUV39H1 TDRD7 MMS19 NSUN5 ADGRE2 SOCS7 LRCH1 LIMK2 SLC7A8 PGS1 TNFRSF25 EPHX2 AP2A2 FCGR3A FAN1 SDR39U1 GYS2 PAX8
Column: 2929163.f5.xlsx-GSE17732-Gene_Symbol
Caption: Supplementary Table 4. Information of known pharyngitis-related targets  Click here for additional data file

Genes (1562): SLC35E2B NR5A2 TLN2 GPR75 FOXD2 TLX2 TUBA1C BRD3OS TARDBP PCNA RBM48 RPS6 TAF9B FAT2 RPL10 ACVR1B PUM1 SMARCA4 GOLGA4 SCN8A PNISR NSA2 NBEAL1 RPS14 ARNT MTDH MARCKSL1 NTRK1 SEC24B SRSF3 QDPR EDNRA TPI1 CDH8 RPL35A C6orf62 SMPDL3B SLC12A4 LDHB ATR AP3S2 ASGR1 PDXK STS ZC3H14 SPANXC IDO1 RPS15A EEF1G HMGN2 ZMYM6 CFL1 CTSH CD47 SYP GGA2 ZCCHC10 IL6ST DCTD TMSB10 UXT RC3H2 BCORL1 EXTL3 SLC6A8 DTNB MAP2K5 UBE2J1 JAK1 PSMB9 RBM39 PPP5C PSMC2 HLA-DRB1 NINL ZNF160 DLK1 ICAM5 AHCYL1 RABGAP1 DHX9 SH3BP5 PRKAR1A SEZ6L POLR1D STIMATE BRSK2 PMM2 TRIM15 U2SURP ELAC2 INPP5K AGFG1 SNRPD1 P2RX2 GFRA1 SNTB1 ATP5F1A ATG3 HNRNPDL ALG3 NECTIN1 NHLH2 USP2 POLDIP3 EPHB4 PDCD6 ZCCHC24 BDKRB1 TDRD3 EIF3M OR2H2 MAPK8IP3 ZNF384 GUCY1A1 NAA50 NONO NDUFS1 SH2B2 PINK1 EEF1D PTPN2 PDE4B PLOD1 RBKS CLCN4 SIGLEC7 BANP ACSBG1 HSPA14 SNN RBBP7 GUCY2F FZR1 ATP5F1E KLHL35 GLS DLGAP1 MYH6 LSS RAB36 PHKG1 SIDT2 PIPOX CD28 FAIM2 SNCAIP GLYR1 VPS26A KIF5B CYP4F2 RPL4 CHERP MATR3 HNRNPA1 PIGN ZNF146 LRRFIP1 AGPAT3 CHRNA10 CACNG2 IRF9 RASA4 OPRK1 ANAPC2 B9D2 FOXF1 ENPP2 RACK1 TNFRSF4 CLPB RPS16 PMP22 SLC25A4 LPP RPP38 SHFL TMPRSS2 OLIG2 TFRC CACNA2D2 IDUA RIF1 JMJD1C HIF1A ABHD14A SORD WTAP BTBD2 PCBP1 SON TXNRD1 DNAJC13 ENO1 GAD2 RMND5A GFRA3 CAMK2B RAB3IL1 PTP4A2 GNAO1 VDAC2 ERH TPR PSEN2 DCUN1D4 PRPF40A NSL1 GP6 SCAF8 MAP3K3 GNAQ CREM FBXL18 TP53I11 GPR161 ZFP36L2 RPL21 KLHL24 MBD4 RBBP4 WWP2 CALCA BTNL2 HBA1 RPL7A EMCN MYT1 PPP1R2C CAMKK2 SLC23A2 MZF1 RPL36 CYBB KDM3B KDM2A OLA1 RPL30 MYT1L PEDS1 AP2A2 EMC2 HPS1 EVC PAEP SLC48A1 TMED2 RBM41 YTHDC1 ENC1 REN SAFB TCF7L2 PRMT5 HOXA10 RREB1 TOX4 NLRP3 RPL28 SLC25A6 METTL13 CHRM5 ARHGEF6 CASP2 RPS10 FLT3 RAD23A HOXC8 PAPOLA PHB1 ZNF8 SSTR1 SLC2A8 FAM110B NFE2L2 SMURF1 AURKC ZFTRAF1 CHST12 H4C11 ESS2 CYP3A4 EIF5 RPS27A PPP1R16B OSGIN2 COL5A2 DOCK10 KCNAB1 DGLUCY TESK2 KCNJ10 ARSL MED13 RPL27 ZNF292 NME1-NME2 NUDT21 PXN UQCR10 IRS4 SNAP23 DENND1A EPB41L4A RBM34 THY1 COPS3 GALC IKZF1 HLA-DPA1 LAPTM5 KTN1 DYRK1A CD74 RNF146 CTSL GTPBP4 CELF2 PTPRC HNRNPK SF3B1 TRA2A MSH4 RUNX3 HLA-DMA ZNF780A DAB2 ARPC2 SLC8A1 RYR1 RPL35 CCR9 PDP1 LIG3 SEC31A GAPDHS EIF3K RHOD SYN3 MT1M DRD5 ATP5MF ALOX5 SKIL LAT2 ZNF706 HSPH1 KLHL22 RBM5 IGSF9B GAL DMPK GPR6 COL14A1 SPCS2 CXCL5 CYB5R2 ATP6V0E2 POLD1 ZNF814 USP7 PLA2G2E HS2ST1 CD38 DCAF7 PARP2 ZDHHC14 AIM2 PTPN21 GPATCH8 TRO RPL5 APPBP2 WSCD2 WIPF1 DUSP10 STAT1 KLF6 LPAR6 TNFRSF9 POLDIP2 GNAS CD6 KIAA0930 IGF1R SOX21 UBE2D2 HTR5A DPY30 NAALAD2 RPS28 CSK SLCO2B1 ARID4B RETREG2 UBXN8 PHKB CPZ DDX17 PTPN9 HOXA11 TRPM8 TRAF3 HAPLN1 TUBB ATP5PF COG5 CLPX HS3ST1 CYFIP1 AFF1 TBC1D8 ARHGEF4 KLHL11 PRR11 RTN4 HNRNPD TYW2 PAMR1 HNRNPR NIPAL2 SPHK2 SDR39U1 SERPINA4 MAS1 ANKMY2 CDK11A GRK6 TUBA8 HLA-F DPP8 GNL3L RPL10A PXMP2 ATP5MC3 RPS4X DIPK2B CDHR5 GRM2 ADNP THRB SEMA3F RAP1GDS1 HNRNPH3 MAPRE1 DESI1 RPL22 BLNK TG NOS3 PACRG SRP19 ACSL5 INSL6 PSME2 ZBED4 SLC2A4 RARB ARHGDIB MSN RAN SMPD3 SPAG7 CLC PADI4 YWHAZ RPL11 RBMXL2 ABAT KLF12 EIF3J VIM CXCR4 GLUD1 ZNF79 APAF1 BTAF1 CRYGA OPRM1 MLX KLHL12 TSR2 APLP2 YBX1 PICALM RNF8 RPS11 SPANXA1 TGM2 PRDX2 SSX5 MED14 MR1 RAP2A RPL41 C11orf58 LRP6 SSR2 YME1L1 ASCL1 TLE2 GSAP SIKE1 ACTR3 CNOT7 IMP4 IL25 IL2RA MAT2A BZW2 SEC14L3 CD101 TBL1X ABCA7 LRRC1 RAB14 MMADHC DNASE2 WLS PDPN C1QBP CDC5L DEPP1 UNC45A SERPINF1 MTMR2 XRCC6 ZBTB1 CD53 EIF4G2 DIP2C PSG3 PDE6A ERN2 DMBT1 OGFOD3 IZUMO4 DNAJC8 MYL11 COL4A3 BUB3 MORC2 MYL7 TP53I3 RECQL5 TFAP2B FICD PPP2CB BTN3A2 LUC7L3 RPS29 ABCA2 SRSF11 SH3BGRL ATP5PB ATP13A3 RPA4 AK2 ARHGAP8 ZNF480 OCA2 SHOX2 HERC5 MINK1 RBBP9 NR1H3 ZBTB7C TAOK1 SYMPK PRKCE CAP1 SRSF1 BTF3 RPS25 VPS41 RSL24D1 PSMB8 GYPB HSD17B2 PAX2 EPAS1 PPP2R5C PCDHB6 NR1D2 PSMA3 TOP2A RAB11FIP3 PCDHA5 CTDSPL RAD54L USP48 UBA52 LPIN1 GGNBP2 NUCKS1 KCMF1 PPP2R1B MED9 GTF2I MBTPS2 PVR MOB1A HMG20B PDPK1 CDK14 TTF1 WT1 FHL1 CAPZA2 KBTBD4 SYNE3 LSG1 NR2F1 MTSS2 SLC1A7 RPS9 DDX3X COMT ITGB1BP1 SPG21 CAPZA1 ZNF484 EIF2AK1 MBNL1 NKX2-1 ROCK1 USP19 WWC1 SRPRA RPS27 RBM6 HLA-DRA TRIM31 RBM15 RPLP1 COL4A1 KRT9 B2M PLXNC1 GPI SCRN1 ZFP36L1 HLA-C PTGES3 GIT2 HUS1 TMEM131 HNRNPA3 PTMA CCK SLC2A9 DHODH SRY RPAP1 RPL29 DNAJC22 ST13 SRP14 XDH DTNA SEC61B FGFR2 ALPP JTB PYY PTEN PAH SMCP RET PRICKLE4 PIP5K1A GRAP KPLCE PLCB1 TAP2 HLA-G PSPN ROR1 PSMD14 HPRT1 BHLHE40 NUP205 TCF4 DIXDC1 BZW1 MC1R SP3 DIDO1 EIF2B4 EEF1A1 ZNF536 CCNG1 PRX HSPA8 HSPB3 NPM1 MAPK1IP1L CTSW RPL8 MELTF SCN3B ATP1A1 CD19 DSC2 PML NPY2R ATP8B1 POU6F2 TGM5 CX3CR1 FGFR1 MAP1LC3C RPL13 NAXD UBE3B FAM120A LIMK2 ASAH1 MAP4 N4BP2L2 ABCC10 SLC4A2 BHLHE41 UCP2 H3-3A RASSF4 USP10 CBX1 NDUFAF3 NTNG1 GATC BAG5 MED6 UBAC1 DDIT4 UQCRH GSE1 APLNR TUBB4A UBE2D3 STAB2 TM2D1 H2AC4 FRMPD4 C3AR1 BCAN API5 PRKCQ ASMTL CBX6 SYNGR2 MBNL2 TNPO1 IDS TACR2 SEC24A SPRED2 SFTPB DHX15 LAMA4 SLC11A2 EMILIN2 IRAG2 LGALS4 RPL18 POFUT2 FXYD3 CACTIN SFTPC HSP90B1 KMO GRK4 FUT6 HSD17B1 AQP8 ROCK2 CD164 CSPG4 FXR1 CIAPIN1 MRPL28 UGT1A1 DCHS2 PAX3 CEP170 GGCX SPPL2B TRA2B FARSA RAC3 NFE2 CRYBA2 TRIM46 RO60 H4C1 GAS1 RPS20 MYO16 PCBP2 MIF EML2 ADO BRCA2 CYP17A1 MYH1 R3HCC1L LRRC61 HMGN4 OAZ1 HMGB2 RPP14 CFLAR MTNAP1 RPS23 UQCRFS1 OAS1 COPE LILRB2 MEF2C HLA-A ZNF45 AGGF1 CRHR1 LDLR TLE4 CD83 IL13RA2 CRYAA NSD2 INA MTIF2 ELOC NEFH RPL31 HIGD1A LDHA PLIN2 HELLS PITPNC1 SOCS6 FKBP11 LANCL2 PFN1 JAM2 PLAUR MYF6 PDGFA TCF3 MORF4L1 RPL9 ACACB SYK IGF2BP3 HTR2A CRLF2 SPIDR KPNA2 RBPJ SORL1 ERCC2 ULK2 CORO1A ATP6V0E1 SERPINE1 EIF3L ITGA7 EIF4A1 SLC35D2 LPCAT1 RPSA MED13L LAMB3 RPL32 LY6H EIF3E RGS10 RWDD1 TMEM131L HNF4A SENP3 TRAPPC6A IL5RA CSNK1G1 ANGPT2 PPP1CC LAMA1 HLA-B ADARB2 RPL38 ERP44 UCP1 ILF3 RFX1 SOCS1 KSR1 TADA2A EHMT2 CNMD DCLK2 HSPB7 PCDH9 ARF4 CARS2 PPIB SLC25A14 MED21 BTG1 CRH CNOT4 BCL2L10 FGB VPS53 MRTFA SEMA4G CPA2 OGDHL RPL24 OR51E2 CREBZF KMT5B FBXL8 SUZ12 ENOSF1 HDGF UTRN VAX2 ANXA2 RPUSD2 ZP2 LAP3 SIRT4 CALML3 RPL34 GRIK5 CSPG5 TCL1A TFDP3 ITPK1 SRPK2 ADAMTS6 HES2 CCL13 ADPRM ISCA1 ATP5PO STRN4 KRT6A FCN2 USP47 DNAJC15 ADAMTS8 ARID1A HPGDS TPSAB1 ICA1 SRSF7 DBNDD2 RPL23A TSPAN4 MYBPC1 SGSH CLEC11A NDST2 COPS2 ARL6IP5 COX7C H2AZ1 LCP2 AVL9 LRRC15 PRP4K HNRNPC MYCBP2 HLA-DPB1 PPIA SUMO2 PARVB NACA OGT ZFC3H1 OBP2A PNLIPRP1 MARK2 IGF2R RPN2 ALDOA WSB2 COXFA4 ACOT7 PDE6D CDCA3 CCNC RBCK1 SNX1 CHAT INTS8 RPS18 CPB1 PEX13 SMARCA2 RPS21 RPLP0 RPL19 GZMK RPS3A E2F1 LRRC8D NYX PNN GBP1 KCND3 SHCBP1L ABCA8 FADD ANO2 SGCB AIMP2 DNAAF11 RAPGEFL1 PRSS21 PYGO1 BTBD7 SKIC8 TMX4 CNBP CUL2 TRIM48 GABARAP TMC6 RPL15 FAABTP SNRPE SLC5A1 GRM5 PTBP1 GOSR2 PRSS53 PRKCZ ACTA1 AKT2 IGK SIRT6 PARP6 CSDE1 RPL14 SLTM CCT8 CD52 F12 NPC2 HLA-DQA1 CLIC3 RPS7 MYO7B DLG4 PARP3 BASP1 FPR1 EFCC1 EIF3H MAX RECK SYT13 RYBP RTRAF ALDOB CACNA1C CTTN RHOB WNT1 SKP1 COX5A DCPS SLC3A1 C4orf46 EEF1B2 HHEX CACNB1 SET RRP1B BPTF POU3F3 OR6A2 VAC14 MYL6B HSPD1 GSS HINT1 EIF2S1 POLR3B EFR3B ZNF721 SVIL ACTN2 FCAR DAZAP2 EIF3F FOXP3 H2AZ2 C10orf95 SMAD6 LGALS13 RAB3B GTPBP6 TAPBP HBB ABO CDC42 SNRPG CAB39L MDM2 DLGAP4 ERG28 TTPA TSR3 HADHA MTF2 PPP1R37 ZNF335 SCLY FETUB TIAM2 SURF1 PGAM1 LRIT1 TSHZ2 UBA3 MTHFD2 PDLIM3 KLHDC8A OR10J1 CHST1 NYNRIN C4A PAWR BCR TIMP2 PEX16 RPS5 NOP53 CALM1 IRF1 RPS12 RASIP1 CCL14 EDDM3A GML ICAM3 NOD2 RPS15 PRKACG GRB10 ATP4B EIF4G3 CASP10 NCOA3 RS1 LMO4 ACTB LRP8 SLC25A3 CHFR ARHGDIA CDKN1C AVPR1A ARL4C IFFO1 PNPLA3 PEX10 HLA-DQB1 U2AF2 PABPC1 APOD CYP2A6 GDI2 SH3BGRL3 EDA TMBIM6 HOXD12 GIMAP6 EIF4A2 PEBP1 NCOA4 BPHL FLAD1 BNIP1 UBE2K A4GNT ELN TRIM52 AR SIRAL2 DOCK6 CER1 IGH AP1S2 THTPA HRH1 MTMR3 OSBPL11 PCDHGA10 VGF RPS24 FGF4 ITGBL1 XRCC4 TAF1A MAPK6 LY86 FRY OTUD4 HAGH IP6K1 SLC19A1 ANP32B CCDC82 PLSCR1 SREK1IP1 NAP1L1 LRBA PSMB7 RPL37 CACNB3 UBP1 RAC2 CELF1 MS4A12 LSM14B FBXO38 UNG PSMA1 IFITM1 SRGAP3 CTBP1 PLIN3 FAM114A1 ESD DYNC1LI2 NR0B2 PLEKHF1 NF1 TLE1 GAPDH ZNF37A TCP10L SLC25A5 SHC3 EXOSC4 MFN1 KLHDC2 KCNIP1 KARS1 PTP4A3 PPP1R12A IKBKE PGK1 PEG3 CD300A LYVE1 RPS2 GUCA2B CABYR GYPE ZMIZ1 PVALB PTTG1IP HUWE1 AKAP8 C1QL1 ADISSP FZD5 DAB1 TMEM258 CD180 PARD3 HSPA4 PDK3 TCAF1 GEMIN7 RBM8A MRPL35 HLA-DMB RPLP2 SULT4A1 RPL36AL EPM2A TOMM20 EYA1 MTCH2 FLT4 ZRSR2 ODAD2 SUMO3 LILRA3 PYGM SUMO1 PDHA1 GYG2 POU2F1 DUT RASGRF1 MMP27 MICB CSN2 SUGP1 RBFOX1 SCAF11 RPS3 PRKAG2 TSPAN15 FBL TDRD1 ECSIT TOP2B SLC7A11 PRLH CLCN3 CIITA RFC1 HIPK3 SLA USP33 SOAT2 AP2M1 G3BP1 ITIH1 IGSF6 SLC19A3 PDE8B DUS4L COX6A1 ARHGEF9 WNT11 GHITM JMJD7 AHNAK FSD1 AGFG2 NMT2 CABP5 SNRNP40 RAC1 RPH3AL STK38 HOXD9 TXNRD2 PTGER4 FCN3 PIK3CD CNNM3 SS18L2 RPL7 CHRM4 PPP1R12B FBXW10B MLANA DBT SRSF4 PCDHGA1 ATG9A ELF3 SP110 KLF13 IGF1 DNAJB6 RGS12 RPL12 NPTXR RPS17 AZIN1 RPL27A DDX5 PRKG1 TMSB4X JAG1 HMGN3 IL15RA GPER1 RPL13A FAM90A1 PPP3CB GPR87 S100A12 SNRNP200 PRORP POLR1G ETV1 GHRH BCS1L DGCR6L XYLB HAUS4 EXOSC2 MBP ACLY MASP2 LHX1 CCND2 PLCXD1 RFXAP ARHGAP15 ABHD5 FHIP2B CTRL SOX2 MON2 DNMT1 NUBP1 GLG1 RPS19 ATP5F1C GRM1 SULT1A2 TDRD12 P2RX6 PCDHGA8 FAU CLDN18 SERBP1 FYN CD48 NUP210 URI1 IAPP KRAS WDR5B RPL6 ARGLU1 TMEM8B RPL23 MSH3 EN2 ACTR2 NRAP DNMT3L CYB561 UFSP2 RFC2 TGFB2 AKAP17A PEG10 GPR135 TRMT5 TRPC3 ATP6V1H POU4F1 BAG1 VDAC3 LYN SEL1L AKAP13 RAP1A ZBTB18 MMP7 TPT1 MFSD11 GDF15 SNAP25 SUMO4 TRIO SNAPC5 GALNT2 PKP3 GPR21 ORM1 TTLL1 RNASE1 SETX SYT5 TTLL5 HDAC6 SERP1 POLR2D KMT2A ERCC3 HLF RPS8 PATZ1 ATAD2B CADM3 WIZ UTP14A LZTS1 PNMA8A CAPN7 TCERG1 ZFYVE21 CIB2 TRIM23 MBD2 KDM4B CAV3 SLC50A1 SYNGR1 SGCD CDH11 LUZP1 NMRK2 PHOX2A ARHGAP19 FLRT2 NEK3 HNRNPH1 ASTE1 BACH1 HSP90AB1 KLK2 TRIM33 FXYD7 YWHAQ YWHAB ATP5MG EEF2 ELK3 HYPK EPHX1 AFDN SDS SRC CCDC25 RPL3L PPP3CA TMEM53 EHD1 RPL37A MUC5AC TMEM62 ZNF512B HMGB1 UBE3A LIPE RPL3 HMGN1 LARS1 PAX1 TUBA1B PFDN5 CEACAM1 PSMA4 BTRC YWHAH PLOD3 IFI16 DNAH2 LOX CSNK1A1 CAMK2A HNRNPA2B1 RPL17 ARHGAP28 VAMP1 TBC1D5 HNRNPU PRAMEF12 PRRC2C LRTM1 OR10C1 HFE SLC16A8 UCHL3 SULT1A1 SMC4
Column: 2929163.f5.xlsx-GSE20262-Gene_Symbol
Caption: Supplementary Table 4. Information of known pharyngitis-related targets  Click here for additional data file

Genes (117): TGFB1 C2 CYP3A4 IL13 CD70 SPRY2 TRAF3 IL1RN POLL CD79A C3 MECP2 TNFRSF1A IL2RA CLCN2 NPC1 SOD1 GAST CTSK LTA CD4 MGAM CD2 ALDH3A2 PLA2G7 VEGFA LACTB VIM DEFB1 NOS3 GRIN2A IL3 HP TNF CXCL11 PTH CXCL9 CD40 LIAS HBB SAG IL12B HLA-A CXCL8 STT3A PTPN22 NDUFA2 IL1A LEAP2 GPT COL2A1 IFNA1 BIRC5 NELFCD FCER2 CDKN2A IL4 IFNG DSP CD27 NR0B2 RHD NFKB1 POLE3 IL2 TAP1 DPP4 CD40LG SLC22A17 MEFV IL1B CYP2D6 CSF1 MGA IL23A CD19 IL6R CYP2C19 STATH HNRNPC CAMP NOS2 TLR2 IL6 MPO IL10 NEUROD1 TXN SLC6A3 CD8A ANPEP F2R TLR9 TLR1 SOD2 SERPINF2 HAMP NAA50 APOA1 CRP ESR1 PPARG NLRP3 IFNAR2 GPX1 CSF2RB TLR10 ABCB6 GSTK1 IL5 FCGR1A PRPH2 DEFB4A NT5E SP6 ETV5 TLR4
Column: 2929163.f5.xlsx-Known_targets_from_databases-Unnamed_1
Caption: Supplementary Table 4. Information of known pharyngitis-related targets  Click here for additional data file

Genes (159): CD79A VIM CD4 PLIN3 FCAR H4C1 NOS3 LEAP2 SLC22A17 NDUFA2 ESR1 CXCL9 CSF2RB NFE2 GOLGA8A TNFRSF1A PGK1 TIMP2 ETV5 IL3 UXT PLA2G7 PTPN22 RPL37A TGM2 LTA NAA50 CIITA HP TLR4 AVL9 PRPH2 CD8A CD40 IDS RECK APOA1 MGA TRAF3 GPT IFNA1 TMC6 NPC1 TLR1 F2R CD27 IL12B SCAF11 CSF1 IFNAR2 FCER2 DSP IL1B TLR9 HBB NFKB1 MZF1 EHD1 NONO NOS2 FAABTP CLCN2 IL10 MAP2K5 TLR10 MEF2C ABCB6 ALDH3A2 PLSCR1 NEUROD1 HLA-A RIOK3 AGFG1 FCGR1A TNF TLR2 ANPEP DEFB1 DSC2 RPS28 SERPINF2 CD40LG CALM1 IL1RN STT3A IL13 POLL GAST HNRNPC NLRP3 SP6 STATH IL2RA CEACAM1 MPO IFITM1 IL1A PPARG BIRC5 CRP DPP4 C2 GPX1 LACTB IL5 LIAS CD2 GGA2 IFNG GRB10 CAMP TAP1 VEGFA CXCL8 SOD1 MECP2 IL2 MCL1 MEFV RACK1 NUMA1 SAG NR0B2 CYP2D6 CD19 NT5E CDKN2A RPL5 CXCL11 NELFCD BCL6 PTH PRORP COL2A1 KLHL22 SOD2 IL6 UBE2D3 IL6R SLC6A3 GSTK1 DEFB4A GRIN2A IL23A C3 CD70 CTSK SORL1 POLE3 MGAM HAMP SPRY2 CYP3A4 TXN TGFB1 CYP2C19 IL4 RHD LIMK2
Column: 2929163.f5.xlsx-Total_pharyngitis_targets-Supplementary_S4-information_of_known_pharyngitis-related_targets
Caption: Supplementary Table 4. Information of known pharyngitis-related targets  Click here for additional data file

Genes (45): CHRM1 NOS2 ADRA2A GABRA3 ADRA1B KCNH2 PYGM GABRA5 HTR3A SCN5A GSK3B CHRM3 ACHE HSP90AA1 NCOA2 PIM1 TOP2A PPARG CHRNA7 GABRA2 MET ESR1 ADRA1A NCOA1 ADRB1 KCNMA1 GABRA1 GABRA6 PTGS2 PTGS1 PLAU PIK3CA AR CHRM4 PRKACA NOS3 MAOB F10 PDE3A DRD1 CHRNA2 MAOA CHRM2 CA2 ADRA2C
Column: 2929163.f3.xlsx-Sheet1-Unnamed_2; 2929163.f4.xlsx-Sheet1-Unnamed_4
Caption: Supplementary Table 2. Information of predicted RSTF targets  Click here for additional data file

Paper: PMC7245656 (part 2 of 2)
